Paper: PMC13426103
Source: Rummagene, which extracts columns of genes from supplementary tables. Genes are given as human symbols even where the study used another organism, and not in the table's order.

Column: ADVS-9999-e23390-s001.docx-0-Name; ADVS-13-e23390-s001.docx-0-Name
Genes (18): TNF HK2 CXCL8 PDK1 IL6 IL23A KRT16 CAMP LDHA IL1B S100A7 ACTB S100A8 S100A9 KRT72 TOLLIP KRT17 SLC2A1
